Source: Rummagene, which extracts columns of genes from supplementary tables. Genes are given as human symbols even where the study used another organism, and not in the table's order.

Genes (86): ABCD3, AFG3L2, AKAP8L, ATP2A2, ATP5F1A, ATP5F1C, BAG2, CAND1, CDKAL1, CLPX, COQ8A, COX4I1, COX5A, DDX20, DNAJA1, DNAJA2, DPM1, EMD, ERBIN, ESYT2, FANCI, FAR1, FASTKD5, GCN1, GLT8D1, GLUD1, HAX1, HLTF, HSPA1B, HSPA5, HSPA8, HSPA9, KANK2, KRT18, MED12, MLH1, MSH6, NDUFA9, PDHX, PGAM5, PHB2, PIGT, PNPLA6, PRKDC, PRPF6, PSMA1, PSMA5, PSMA6, PSMB2, PSMB4, PSMC1, PSMC2, PSMC4, PSMC5, PSMC6, PSMD1, PSMD11, PSMD2, PSMD3, PSMD4, RHOF, RPN1, RPS14, RPS27, RUVBL1, RUVBL2, SEC22B, SLC25A11, SLC25A13, SLC25A3, SLC35E1, SLC3A2, SLC7A5, SMC1A, SMC3, SPTLC1, SSR4, TIMM50, TMEM209, TOR1AIP2, TRIM29, UBR5, YWHAB, YWHAE, YWHAG, YWHAZ
Column: EMBJ-37-e97877-s003.xlsx-Table_EV1-Table_EV1_Enriched_E2F7_and_E2F8_interaction_partners
Caption: With this threshold, we found 86 putative binding partners for both E2F7 and E2F8 (**Table EV1**)  Table EV1  Click here for additional data file

Genes (79): ARGLU1, ASF1B, ATAD2, BLM, CBX3, CCNE1, CCNE2, CDC6, CDC7, CDCA7, CDCA7L, CDKN1A, CDT1, CENPU, CHEK1, CREBZF, DBF4, DEK, DHX15, DIPK2A, DNMT1, DTL, DUT, E2F3, E2F8, EXO1, EXOSC9, FANCI, FANCL, FBXO5, FEN1, GINS2, GMPS, GPD2, GPR180, HELLS, HNRNPD, INTS7, KBTBD2, KPNB1, LUC7L2, MCM2, MCM3, MCM4, MCM6, MCM7, MSH2, MSH6, MTAP, MTHFD1, NEMP1, NUP160, ORC1, PCNA, PLCXD1, PLSCR1, POLA1, PRIM1, PSMC3IP, RANBP1, RBBP4, RFC2, RFC4, RHEB, RPA2, SCML1, SIVA1, SLBP, SPC25, TCF19, TMPO, TNFAIP8, TUBA1B, TUBB, UBE2T, UNG, USP1, WEE1, YEATS4
Column: EMBJ-37-e97877-s004.xlsx-Table_EV2-Table_EV2_E2F7_and_E2F8_target_genes_correlation_with_YWHAZ_expression
Caption: genes(Westendorp et al, 2012; Kent et al, 2016) were selected and are listed in **Table EV2**  Table EV2  Click here for additional data file

Genes (43): ATAD2, BLM, CBX3, CCNE1, CCNE2, CDC6, CDC7, CDCA7, CENPU, CHEK1, DBF4, DEK, DTL, E2F3, E2F8, EXO1, FANCI, FBXO5, GINS2, GMPS, GPR180, HELLS, KPNB1, MCM2, MCM3, MCM4, MCM6, MSH2, MSH6, MTHFD1, ORC1, PCNA, PRIM1, RHEB, SLBP, SPC25, TCF19, TMPO, TUBA1B, TUBB, UBE2T, UNG, USP1
Column: EMBJ-37-e97877-s004.xlsx-Table_EV2-Unnamed_2
Caption: genes(Westendorp et al, 2012; Kent et al, 2016) were selected and are listed in **Table EV2**  Table EV2  Click here for additional data file

Genes (28): ASF1B, ATAD2, BLM, CBX3, CCNE2, CDC6, CDC7, CENPU, DBF4, DEK, DTL, E2F3, E2F8, EXO1, FBXO5, GMPS, HELLS, KBTBD2, KPNB1, MCM2, MCM4, MSH2, RBBP4, SLBP, SPC25, TMPO, UBE2T, WEE1
Column: EMBJ-37-e97877-s004.xlsx-Table_EV2-Unnamed_3
Caption: genes(Westendorp et al, 2012; Kent et al, 2016) were selected and are listed in **Table EV2**  Table EV2  Click here for additional data file

Genes (39): ASF1B, ATAD2, BLM, CBX3, CCNE1, CCNE2, CDC6, CDCA7, CDCA7L, CENPU, CHEK1, DBF4, DEK, DHX15, DTL, E2F3, E2F8, EXO1, FANCI, GINS2, GMPS, GPD2, HELLS, KBTBD2, MCM2, MCM4, MCM6, MSH2, MTHFD1, NUP160, ORC1, PCNA, PLSCR1, RFC4, TCF19, TNFAIP8, TUBB, UBE2T, UNG
Column: EMBJ-37-e97877-s004.xlsx-Table_EV2-Unnamed_4
Caption: genes(Westendorp et al, 2012; Kent et al, 2016) were selected and are listed in **Table EV2**  Table EV2  Click here for additional data file

Genes (14): ATAD2, BLM, CBX3, CCNE2, CDCA7, DBF4, E2F3, GPD2, KBTBD2, MCM4, PSMC3IP, SPC25, TNFAIP8, TUBA1B
Column: EMBJ-37-e97877-s004.xlsx-Table_EV2-Unnamed_5
Caption: genes(Westendorp et al, 2012; Kent et al, 2016) were selected and are listed in **Table EV2**  Table EV2  Click here for additional data file

Paper: PMC5830916
